Paper: PMC12393942
Source: Rummagene, which extracts columns of genes from supplementary tables. Genes are given as human symbols even where the study used another organism, and not in the table's order.

Column: 5676577.f1.xlsx-Compound_No_1-Unnamed_1; 5676577.f2.xlsx-Compound_No_4-Unnamed_1
Genes (99): PYGM, KDM5C, NOTUM, KMO, ALPL, EGLN3, CA2, SLC16A1, ELANE, FUCA1, KDM7A, PTGDR2, LIG1, FUCA2, CDA, GPR17, ADA, CPA1, KDM4E, HEXA, ERCC5, LTA4H, FYN, SI, ECE1, PPP1CC, MAOB, MME, AKR1B1, AKR1A1, GANAB, HCAR3, CA6, LCK, CA5A, CA14, AKR1C3, EGLN1, FBP1, PTGS1, CASP6, HSP90AA1, GSK3B, PPM1B, HCAR2, PIN1, KDM5B, DAO, CA5B, SLC13A5, CAD, P4HA1, TDP2, FEN1, KDM4A, PARP10, CASP3, PTPN1, KDM4B, CPB2, CDC25A, MAOA, CA1, MGAM, CASP7, PAM, GBA1, TLR4, CA9, KDM2A, UGCG, PTGES, HEXB, PARP1, SLC22A6, RNPEP, ESR2, KDM4C, NAALAD2, CA3, CASP8, DDO, CPA3, AKR1C2, TPMT, FDPS, PTPN2, PYGL, HSPA1A, CASP2, FOLH1, PHF8, P4HTM, CDC25B, KDM4D, CA12, ACE, CA7, OGA

Column: 5676577.f1.xlsx-Compound_No_3-Unnamed_1
Genes (90): MTNR1B, HTR7, GPR139, HSD11B1, SCN10A, LCK, MMP3, KCNK3, MAPK8, PDE5A, CCR1, BCHE, TNKS, PDE2A, FLT1, BRPF1, CHRM2, CDK6, CDK9, FPR2, CTSB, HDAC6, CTSK, PDE3A, CHRM1, S1PR3, P2RX3, BACE1, BACE2, EGFR, HTR1A, MDM2, BRAF, CTSL, CPT1A, MAPK14, MMP1, CA1, DYRK1A, PDE10A, PTGER3, HRH3, CTSV, LIMK2, P2RX7, CA5B, LRRK2, PDGFRB, MALT1, KDR, NR3C1, EPHX2, NOS3, JAK3, TSPO, NOS1, HCRTR1, SCN2A, GSK3B, CNR2, KCNK9, PFKFB3, KCNA5, GRM5, PTK2B, MAPK10, CDK1, TP53, JAK1, DRD2, NPY5R, CACNA1G, MTNR1A, HTR2A, JAK2, CASP3, NOS2, CA5A, CA2, TACR1, CTSS, SMO, HTR2C, SIRT2, CCKBR, NAT1, CAPN1, TLR4, HCRTR2, IDH1

Column: 5676577.f1.xlsx-Compound_No_4-Unnamed_1; 5676577.f2.xlsx-Compound_No_10-Unnamed_1
Genes (98): SLC6A3, XIAP, VDR, ACHE, HMGCR, PPM1B, NOTUM, PRKCD, LRRK2, OPRK1, NOS2, GLRA2, ABHD12, AHCY, PTAFR, ACE, DAO, RNASEH1, PPP1CC, PKM, AOC3, GSR, HPRT1, PRKCE, ABHD6, IDO1, MGMT, AKT1, DDAH1, EDNRA, HSD17B2, PTGES, ADORA2A, PLA2G7, POLB, PRKCQ, DAGLA, RELA, BBOX1, CNR1, TRPV4, PRKCA, AKR1B1, ABCB1, CTRC, BRD4, FBP1, ERN1, TYMS, TERT, CA12, ERBB2, FABP4, OPRM1, CNR2, UGT2B7, F2, CPT1A, PRKCH, PRKACA, PPP1CA, CDC25A, CYP11B2, CDC25B, NOS1, NOS3, PREP, ALOX5, CES1, CA13, CMA1, PPP5C, PRSS1, PLAUR, DAGLB, HSD11B1, PTPN1, SIRT2, ACP3, NFKBIA, MMP2, ABHD16A, HCAR2, ADRA1D, EPHX1, CA1, CHRM3, PAM, METAP2, CASP3, EGFR, CA9, PRKCG, ADCY1, SLC2A1, FAAH, GDA, CES2

Column: 5676577.f1.xlsx-Compound_No_5-Unnamed_1; 5676577.f1.xlsx-Compound_No_7-Unnamed_1
Genes (97): PTK6, ESR1, HDAC8, AKR1B1, MTOR, PTGS2, TAAR1, PLK4, PARP1, EGFR, CASP7, GRM4, SHBG, PDPK1, RPS6KA3, CA9, ESR2, MAPK1, HSD17B2, DRD1, MMP2, ADORA1, XDH, MAPKAPK2, CDK4, CDK2, NEK1, PIK3CD, PIK3CB, DAPK3, CA7, CA5A, ABCB1, PRKDC, TNKS2, ADORA2B, HDAC1, ALPL, TUBB1, CYP17A1, ALPG, ABCC1, TNKS, MKNK1, CA4, PI4KB, PIK3CA, LNPEP, ST6GAL1, ABL1, VCP, PDE4B, TUBB3, IRAK4, PLK1, GSK3B, CYP19A1, DAO, SPHK2, HTT, ADORA3, ADRA1D, HCK, CA13, MPEG1, COMT, ERN1, MBD2, MIF, CA5B, SLC9A1, RET, MMP1, KDM1A, CA12, PIK3CG, ADORA2A, CYP11B1, HSD17B1, TMIGD3, XIAP, EPHB4, RPS6KA2, AURKA, HSD17B3, CXCR4, CA1, CYP11B2, BCHE, HDAC2, PLAA, PITRM1, RPS6KB2, CASP3, CA14, CBFB, CA2

Column: 5676577.f1.xlsx-Compound_No_6-Unnamed_1
Genes (98): IDO1, CMA1, CASP7, CCR2, IMPDH2, ERBB2, BMP1, NFKBIA, CTSB, ADAM10, BRAF, MAPK1, HSD11B1, MAPK8, FBP1, CES2, ADORA3, JAK3, PDE4C, STAT3, MMP13, CA1, CXCR2, CASP3, LPL, JAK2, ALOX12, HDAC6, CTSL, RELA, FDFT1, GSK3B, HDAC2, NRP1, ALOX15, CA4, ADORA1, CA12, P2RX3, MMP8, CA9, CA7, PDE4B, CSF1R, AGPAT2, BRS3, MMP2, HDAC8, TBXA2R, MMP14, ESR2, ACP3, CTSH, CA14, SLC6A3, WEE1, EDNRA, HSP90AB1, CHRM5, PKM, AR, MAPK9, VCP, MAPK14, CAPN1, MAPK10, CA5B, BDKRB1, CASP8, BRPF1, PDE4A, MMP7, EDNRB, CA2, INSR, PNP, MMP3, PPOX, LIPG, CA6, HDAC3, CA13, ABCC9, CHRM1, MMP9, BACE1, ADORA2A, CHRM2, AKR1B1, PTGER3, PDE5A, EIF2AK3, CA5A, NOS2, CES1, CPT1B, CASP1, SCN9A

Column: 5676577.f1.xlsx-Compound_No_8-Unnamed_1
Genes (97): MPO, CA2, MMP10, MMP12, BRPF1, FDFT1, CHRM2, AGTR1, ACP3, LIPG, NR1H2, PTGER3, MCL1, PYGL, HNF4A, TNF, ESR1, PDE10A, HTR6, CTSD, PLAT, NRP1, YES1, HDAC3, PDE5A, ADAM17, CHRM5, CDC7, SCD, CASP1, MMP3, MMP8, PIK3CD, PDE2A, CAPN1, BCAT1, PDE3A, MAPK10, BMP1, FGFR1, MME, CA1, CDK1, PPOX, EGFR, PDE7A, CASP8, PPP1CA, PIK3CB, ADORA2A, SIRT2, MMP14, CASP6, F2, MMP1, MAPK1, ECE1, AR, BCHE, CDK2, CHRM3, CMA1, RET, MMP7, VHL, CCKBR, FBP1, CA5A, FDPS, CA9, NR1H3, P2RX3, CTSG, HSD11B1, ADAMTS5, NT5E, CA14, F10, ADAM10, TP53, GSK3B, AGPAT2, CASP7, SCN9A, PIK3CA, CHRM4, NOX4, ABL1, ADORA2B, LIPC, MTOR, RXRA, NTRK1, GCK, NQO1, MMP13, HSP90AB1

Column: 5676577.f1.xlsx-Compound_No_9-Unnamed_1; 5676577.f2.xlsx-Compound_No_2-Unnamed_1; 5676577.f2.xlsx-Compound_No_23-Unnamed_1
Genes (93): TNKS, RAC1, P2RY1, ADRA1D, PRTN3, GABRA2, CAPN2, MMP3, CYP11B2, MMP7, ADAM9, MTOR, MMP8, HDAC6, CELA1, CXCR1, KDM4A, OPRM1, MAPK1, CASR, ADORA2B, ADAMTS4, NPY5R, ANPEP, MMP12, GCGR, PARP1, HDAC2, NOS1, EZH2, PIM1, PDE5A, HDAC3, CDK2, REN, LDLR, PIK3CA, ADRA1A, RORC, MMP14, ELANE, HDAC5, NR3C2, SAE1, GBA1, S1PR1, CTSS, DUSP1, ADORA2A, CAPN1, ADORA3, SMARCA2, PDE10A, ADRA1B, CCKBR, PIK3CG, JAK2, FAP, CNR2, MMP16, KDM4E, CXCR2, TACR3, KDM4C, CRHR1, PFKFB3, CA1, GSK3A, KAT5, CA2, MMP10, ALPL, LIPG, PPARG, MMP13, CYP11B1, TYMS, MMP9, MMP2, CNR1, RET, ADAM17, MAPK14, MMP1, ADAMTS5, TYK2, ADORA1, CCKAR, TACR1, PREP, LRP6, TNKS2, ITK

Column: 5676577.f1.xlsx-Compound_No_10-Unnamed_1
Genes (99): MMP3, CA13, NQO2, CA4, APP, EGFR, CAMK2B, INSR, CA14, ABCG2, MYLK, ADRA2A, CA9, PRKCA, TP53, SQLE, AURKB, CSNK2A1, IGF1R, PIK3CG, HSP90AB1, SERPINE1, MAPT, DAPK1, NMUR2, TOP2A, ALOX15, PRKCZ, PIK3R1, KDM4E, NOX4, PYGL, TERT, CHEK1, F10, RPS6KA3, ALDH2, PDE5A, PIM1, MMP13, SLC29A1, F2, GPR35, ADRA2C, ALOX12, KISS1R, CYP19A1, HSD17B2, CA3, ACHE, XDH, KDR, CHEK2, PRKACA, MET, CA1, KCNH2, PRKCH, CCR1, PRKCE, ADORA1, AVPR2, GLO1, SYK, CD38, ALOX5, PLK1, CDK1, MMP2, MAOA, ESR1, CA6, PRKCD, MCL1, NEK2, PKN1, GSK3B, CYP1B1, VCP, CA7, CXCR1, CA2, PRKCB, ADORA3, TDP1, PTGS2, CA12, KCNA3, ADORA2A, AKR1B1, DRD4, MPO, FLT3, TNF, PTK2, IL2, PLG, PRKCG, MMP9

Column: 5676577.f1.xlsx-Compound_No_12-Unnamed_1
Genes (96): PIK3CB, CCR6, MAPK3, PSMB1, MAP3K1, HSD17B1, PIK3CA, MAPK14, PSMB5, SYK, PDE10A, MAPK1, CXCR1, CRHR1, PARP1, BTK, TERT, MTOR, HDAC2, AURKB, VAV1, PIK3CD, JAK2, HPGDS, CXCR3, CSF1R, BRAF, PRKCE, MMP9, HMGCR, ACVRL1, ADORA2A, HSD11B1, CDC25B, MAPK9, HSP90AB1, F2, P2RX7, MAP2K1, PRKCQ, ADORA1, MMP7, CDK5, FAAH, MMP2, CHRM1, ROS1, CXCR2, ADORA2B, EDNRA, CASP8, MMP1, FLT3, CDK8, REN, SLC5A1, CALM1, IMPDH2, MMP13, IMPDH1, PRKCA, ADORA3, CFTR, PRKCH, BUB1, BACE2, SLC5A2, SORD, MAPK10, FLT4, ABCG2, HSP90AA1, MAPK8, IRAK4, SIRT2, IGF1R, CASP1, PRKDC, F10, PPP2CA, PTPA, EGFR, MMP3, P2RX3, AR, PRKCD, PTGS2, PRKCG, MAP3K14, JAK1, PRKCB, ADAM17, AURKA, PSMB2, HSD17B2, NTRK1

Column: 5676577.f1.xlsx-Compound_No_13-Unnamed_1
Genes (94): CYP11B1, GABRA1, GSK3A, PIM1, TDP2, ROCK2, ADRA1D, ADORA1, FFAR1, NR3C2, PARP1, MMP13, KDR, AKR1B1, HSD11B1, DYRK1A, PTPRC, PLK2, PARP2, CYP19A1, HTR6, PLK3, RPS6KA3, CLK2, NR3C1, MTNR1B, SCN9A, ADAM17, TTK, NPY5R, CA7, CDK2, CLK1, MMP1, MMP2, JAK2, LCK, PDE4B, JAK1, CLK4, LRRK2, CA9, PDE3A, PPARG, CDC7, MAPK3, DYRK2, MAPK8, PKM, EGFR, MDM2, CA1, TRPM8, F2, ABL1, CLK3, PTGDR2, ERBB2, GABRA5, MAOB, SIRT2, NQO2, PTGS1, CASP3, GSK3B, HSP90AA1, DUT, MTNR1A, GLRA1, CDK4, MAPK1, CDK5, CA12, ADAMTS5, TMIGD3, CYP11B2, MAPK14, PFKFB3, MAOA, JAK3, CDK1, KIF20A, MAPKAPK2, IDH1, AURKA, QPCT, PGR, TERT, PLK1, HTR2B, RPS6KB1, DYRK1B, CA2, TRPV1

Column: 5676577.f1.xlsx-Compound_No_15-Unnamed_1
Genes (97): AURKC, ABCB1, BMP2K, EGFR, F2R, HTR7, PLK4, HCRTR1, KIT, CAMK2G, DRD3, CDK9, DRD2, PRKCD, FLT3, MAP3K10, PDGFRB, CLK1, CAMK2A, LCK, BDKRB1, F2, CHRM1, YES1, SRPK1, RASGRP1, ZAP70, LYN, HTR2C, KDR, CAMK2D, PKN1, CASP8, CSF1R, CDK1, IKBKE, CAMK1D, EPHX2, RET, STK3, RASGRP3, MARK2, F10, PDE10A, CTSS, JAK3, PIK3CB, PRKCE, CAMKK1, ADCY1, BMX, HMGCR, SMYD2, MAP4K2, UGCG, TNK1, CYP51A1, CAPN1, SRC, PDPK1, JAK2, PKN2, CTSL, DYRK1A, PIM1, CDK4, PHKG1, SORD, CAMKK2, JAK1, HTR1A, MAP3K11, CAMK1, SCN9A, MET, PIK3CA, PSEN1, AAK1, FGR, CFD, GAK, PTK2, CNR2, FYN, GRK7, FRK, PDGFRA, CTSK, MAP3K9, SCD, STK4, CDK2, CCR1, HCK, HCRTR2, BLK, SYK

Column: 5676577.f1.xlsx-Compound_No_16-Unnamed_1
Genes (91): DRD4, PIM2, LRRK2, ROCK1, ADORA2B, AURKB, CHEK1, CDK5, GSK3A, MAPK8, CFTR, PDPK1, FYN, SRC, SCN9A, MAPK10, TK1, LIMK1, GCK, ADA, TNKS2, WNT3A, INSR, YES1, KDR, PRKCB, NTRK1, KDM1A, ROCK2, CNR2, F2, GSK3B, P2RX3, ITK, CFD, AURKA, PYGL, ELANE, EZH2, RPS6KA3, PIM3, DRD3, CCR1, HCRTR1, PLK1, GALR2, TRAP1, PREP, ADORA2A, HTR1A, CSNK1A1, PIM1, AMPD2, PDE5A, DRD1, DYRK1A, EPHX2, HTR2A, NMT1, PGR, PARP1, IL6ST, ROS1, PDK1, GALR1, FAP, PER2, HMGCR, CCKBR, HSP90AB1, ADORA3, HSP90AA1, HTR2C, HTR7, PDE4B, PDE10A, CDK2, BCL2, CTSK, TGM2, PFKFB3, HCRTR2, PTPN11, P2RX7, ADAM17, CDK1, ADORA1, ATR, MAPK1, KCNK3, PSMB8

Column: 5676577.f1.xlsx-Compound_No_18-Unnamed_1
Genes (88): HTR2C, FLT3, PYGM, ITK, SIRT2, F2, GSK3B, HSD11B1, KCNK9, IDH1, GRM2, CXCR2, S1PR1, CES1, GRM1, STAT3, AKR1B1, KCNK3, PIK3CB, FAAH, CDK2, GBA1, GPR139, PDE10A, SCN2A, KDR, PDE4D, PIK3CD, HDAC1, CTSG, MGLL, KCNA5, CASP3, CRHR1, TNKS, GRM5, KCNH2, BACE2, MMP7, MKNK2, HPGD, GPR119, MAPK14, HTR2A, LIPG, ADORA1, EZH2, PPOX, AVPR2, FGFR1, CTRB1, PIK3CA, PIK3CG, PYGL, OPRM1, LPL, MMP2, ADAM17, CNR2, LRRK2, HDAC6, ADORA2A, ADAMTS5, SRC, TLR9, ELANE, GCK, SCN5A, CNR1, PDE4B, CDK1, PARP1, CHRNA7, LRP6, OPRD1, ABL1, MAPK1, AURKB, AR, F10, DAGLA, GCGR, CMA1, GSK3A, MMP9, NOS2, CDK4, GRM4

Column: 5676577.f1.xlsx-Compound_No_20-Unnamed_1
Genes (98): CES2, PDE4A, CCR2, SHBG, SERPINA6, IGF1R, CDK4, CA2, PDE4C, CA7, F10, TRPV1, MCHR1, JAK3, STS, SMO, CDK2, MDM2, CTSS, GSK3B, CDK6, TOP2A, JAK1, PIM1, RORC, CXCR3, AURKA, CYP27B1, NR1I3, NPC1L1, ACACA, RASGRP3, MAP3K14, KDR, PIM3, ESR2, S1PR3, PDE4B, HMGCR, IDH1, F2, TBXA2R, CDC25A, CYP51A1, MDM4, GLRA1, CYP2C19, SLC6A4, PGR, MGLL, S1PR1, CYP17A1, OPRL1, ACHE, RORA, VDR, CYP24A1, JAK2, TPSAB1, SLC6A2, F11, METAP1, GC, CCR1, SQLE, AR, DNM1, NR1H3, NR1I2, PTPN1, TTK, SREBF2, CYP19A1, CHRM5, CTSL, ALK, HCRTR2, POLB, DGAT1, CA1, OPRM1, EGFR, CTSD, NR1H2, PYGL, EPHX1, ICMT, EPHB4, ESR1, AKR1C3, BCHE, CA4, NR3C2, MAPK8, HCRTR1, OPRK1, SRC, ACACB

Column: 5676577.f1.xlsx-Compound_No_22-Unnamed_1
Genes (93): CCKBR, SCARB1, ABCG2, SSTR3, PFKFB3, YES1, SLC10A2, PDE2A, SLC5A1, LYN, MTOR, PDGFRA, GRM1, RAF1, PDE4B, FRK, SSTR5, FGR, STK10, SLC27A4, SLC1A3, FAAH, ADORA2B, CRHR1, CDK1, KIF11, SCD, MC4R, ABCC1, HCK, PDE7A, KCNQ1, FYN, PTK6, SMO, BRD7, TK1, MAPK8, DRD1, ALK, FGFR4, GRM2, TNNI3K, PDE4A, DRD2, TNKS2, EPHX1, SIRT2, BLK, MAP3K20, RIPK2, KCNK3, PIK3CA, GPR55, FASN, ELOVL6, AURKA, AURKC, SSTR2, ROCK1, CDK8, SOAT1, PDE11A, EGFR, PDE5A, MTTP, ALDH2, OPRM1, ABL2, OGT, OPRD1, DRD4, PDE3A, PDE4C, APOB, PDE3B, FLT1, BDKRB1, LNPEP, MAOB, KCNA5, MAPK10, TBK1, BRD9, DUT, BRAF, CSF1R, EPAS1, ABL1, PDE4D, ADORA1, MC1R, ADORA2A

Column: 5676577.f2.xlsx-Compound_No_3-Unnamed_1
Genes (100): ALB, POLA1, MPO, FASN, CDK1, SLC6A3, LDHA, PTGS2, LCK, CRHR1, GPR35, CA1, MMP2, CA4, MMP9, CA12, CA3, TYR, MET, POLB, ALOX5, PTPN6, TYMS, FUT7, ALOX12, AURKB, PTGS1, ALDH5A1, GRM2, PLA2G4A, CA13, GBA1, HTR3A, RARG, SRC, CA9, DPP4, CNR2, MCL1, PARP1, NEK2, SAE1, CA14, AKR1C1, AKR1C3, SRD5A2, MMP8, LDHB, ATIC, SQLE, ALK, CA6, CTBP2, AKR1C2, ENPEP, DAO, ABAT, FYN, KDR, KDM5C, APP, ESR2, HSD17B1, KDM2A, COMT, LAP3, CA5A, BCL2L1, OGA, MMP1, ESR1, PTPN1, SERPINE1, TLR4, EGFR, TUBB1, MAOA, EP300, PTK2, AXL, TTR, PLA2G4B, RARA, CA7, CA5B, HDAC8, PTPRB, MAOB, RARB, CA2, ACHE, DRD3, KAT2B, ERN1, CES2, PIN1, ELANE, PHF8, HDAC6, IGF1R

Column: 5676577.f2.xlsx-Compound_No_7-Unnamed_1
Genes (96): CA13, HTR7, TERT, CHEK1, MAPKAPK2, HDAC7, CA9, RET, TNKS2, SRC, BACE1, OPRK1, CSNK1D, OPRM1, HTR2B, MAPK10, NEK2, HDAC1, AR, ALK, IGF1R, CISD1, SHBG, MTNR1B, ASF1A, EGLN1, IDO1, FGFR1, HMGCR, PLEC, AURKB, GSK3B, KMT5A, ADRA1A, GSTA1, HTR2C, AOC3, KDR, ADORA1, CA2, CA14, AXL, ADRA2A, CXCR1, MAPK8, NISCH, PTGS2, MET, MB, MAPK9, ALPL, JAK3, KDM1A, PDE4D, ADRA2C, PGR, CA7, ERN1, JAK2, ADRA1B, PLAA, ADRA1D, PARP1, HSD11B1, HTR6, NOS2, PTK2, FUT7, SLC37A4, TAAR1, ADRA2B, CHRM1, F2, NOX4, HTR1E, CA12, PIK3CG, HTR2A, HTR5A, HDAC4, DYRK1B, HDAC5, HDAC6, DYRK1A, ACHE, CSNK1A1, KCNMA1, ALPG, CA1, HDAC9, TLR9, TNKS, HDAC8, PLA2G7, ADORA3, NAT1

Column: 5676577.f2.xlsx-Compound_No_8-Unnamed_1
Genes (95): NR1H2, EGFR, IDH1, TACR1, FLT4, CPT1A, PIM1, DRD3, DNAJA1, FLT1, SCN10A, CTSK, TNKS2, P2RX7, MTNR1A, CNR1, KIT, ADAMTS5, JAK1, PDE7A, TACR3, ADORA2A, KDR, HTR2A, HCRTR2, CHRM1, PDE10A, PTPN1, MAPK10, DYRK1A, PYGL, KCNA5, STK33, TYK2, KCNH2, MAPK8, JAK3, SRC, PDGFRA, ABL1, HCRTR1, RORC, HTR6, SCN9A, CHRNA7, PIM2, NOS1, CMA1, TSPO, TACR2, PPIA, RET, CSF1R, DRD2, SCN2A, ELANE, APP, NOS3, FPR2, F10, GCK, KCNN4, TRPV1, FRK, CPT2, FLT3, CTSL, NR1H3, PDE4B, NOS2, PDE2A, NPY5R, MALT1, HSD11B1, OPRK1, PIM3, HTR1A, MAPK14, MME, MTNR1B, ADORA1, HTR7, ALK, ELOVL6, CTSS, DDR1, BAD, JAK2, CNR2, PDGFRB, ACHE, PDE5A, GRM5, HTR5A, ADAMTS4

Column: 5676577.f2.xlsx-Compound_No_9-Unnamed_1
Genes (91): HSD11B1, MMP2, CYP19A1, CDK2, ROCK1, PRSS1, CHRM4, KDR, HTR2B, CTSB, MAPK8, ADORA2B, DRD2, TRHR, TYK2, BIRC2, KCNN1, TPO, ACE, BIRC3, CES2, ELANE, TAAR1, CA14, ADORA2A, MGLL, DPP7, MAOB, ADH1B, F2, MCL1, KLKB1, GSK3B, ALOX15, CYP11B2, CELA1, PDE7A, GRM4, GRK6, CSNK1G1, QPCT, JAK2, ALOX12, KDM4C, PREP, MTNR1A, TGM2, CYP11B1, KAT2B, SIGMAR1, SYK, MTNR1B, PARP3, DHODH, PARP1, TNKS2, NAAA, CES1, BRD4, HMOX1, DUSP3, RGS4, TRPA1, KCNN3, MALT1, ADORA3, XIAP, HLA-A, ADORA1, CHRM5, MAPKAPK2, MMP1, CTSS, ACHE, MAPK1, PDE4B, CSNK1A1, DPP8, CACNA1H, CAPN1, CTSK, PTGS2, TLR9, MPO, P2RX7, AURKB, KISS1R, ALOX5, RPS6KA1, TERT, JAK1

Column: 5676577.f2.xlsx-Compound_No_13-Unnamed_1
Genes (98): RPS6KA3, OPRM1, NR4A1, LTA4H, KDM4A, PFKFB3, CA14, CPA1, AGTR1, HSP90AB1, KDM4C, PNP, CXCR2, MET, KIT, ADORA1, IKBKB, KDM4D, TTR, RPA1, CA1, ALOX12, ADORA3, PIM1, MCL1, CA12, IGFBP5, CA9, CA5A, MMP8, CA5B, APP, ERBB2, MMP14, AKR1C3, FUT7, ACE, SLC22A12, CDC25A, WEE1, CAMKK2, ANPEP, TEK, ATIC, HTR2B, IGFBP3, ADORA2A, CA7, ALK, PIM2, P2RX3, CA4, CDK2, MMP13, MKNK2, PTGDR2, MAPK8, CA3, SELL, IDE, BCL2A1, MMP9, DAO, MMP16, ERN1, DHODH, HCAR2, AMPD3, TBXAS1, MMP3, VCP, CDC25B, FLT1, EGFR, AURKA, NOX4, SLC5A2, OGA, SELE, SELP, FBP1, MME, KDM5B, SLC5A1, RNASEH1, ECE1, ELAVL1, CTSA, EGLN1, GRK6, HSP90AA1, CA2, CSNK2A1, KDM3A, IGF1R, MMP1, PTGER1, CHEK1

Column: 5676577.f2.xlsx-Compound_No_14-Unnamed_1
Genes (98): ALPG, TGFBR1, CA9, MMP2, OPRM1, DRD2, ALOX5AP, ADRB2, GSK3B, WEE1, DUSP3, MAPK14, HDAC5, ADRA1D, PLA2G2A, MTNR1B, CDK2, CYP17A1, AURKB, ALPL, DNM1, MMP1, QPCT, PRKD1, CA12, VEGFA, DAO, HTR2C, AURKA, DRD3, CYP11B1, PHLPP2, AKR1B10, MB, HDAC7, KIF11, MET, CA1, HSP90AA1, LTB4R, MMP9, FLT3, TUBB1, RPS6KA3, ESR2, PIK3CG, NQO2, ADRB1, CHEK1, OPRD1, ALK, PLEC, CA2, MTNR1A, PLAA, OPRK1, CDK4, PIM2, TYMS, SLC9A1, ERN1, BRAF, CNR2, ALDH2, ALOX15B, RPS6KA5, FGFR1, DRD1, PRKACA, NMUR2, PTPN1, HSD17B1, EGFR, GLI1, RET, HSD17B3, CA7, SLC6A2, EPHX2, FTO, HSP90AB1, ALB, QDPR, JAK1, HDAC9, CBFB, PIM1, CA14, GSTA1, TRPV1, AKR1B1, ADRB3, ALOX5, DHFR, DCTPP1, KCNMA1, IDO1, CYP11B2

Column: 5676577.f2.xlsx-Compound_No_16-Unnamed_1
Genes (97): ESR2, JAK2, PRKCH, JAK3, PRSS1, CASP7, PPM1A, ERN1, GBA1, NUDT1, PDE10A, CASP2, CYP11B1, PARP2, ABCB1, HPRT1, CYP19A1, JAK1, BDKRB1, CYP11B2, GLRA2, PPM1B, PRKCQ, PIK3CD, PREP, CMA1, NOS1, MPO, PRKDC, CA5A, TYR, CA4, RORC, BRD2, PTGES, PPP5C, EGFR, HMGCR, PYGL, PRKCG, AOC3, ADORA1, PTPN1, PRKCD, POLB, HPGD, PIM1, ELAVL1, RELA, OPRM1, PTAFR, PPP1CC, PRKCE, CASP8, AHCY, CTRC, DAO, NOS3, CES1, OPRK1, TYK2, NFKBIA, IMPDH2, PARP1, CDC25A, ADORA2A, F2, LRRK2, CA14, CA6, UGT2B7, BRD4, PTGS2, MIF, FKBP1A, ACP3, TRPV4, VDR, EPHX1, GSR, COMT, CA5B, HSD11B1, CDK1, PRKCA, PTGS1, ERBB2, TK1, CASP3, TRPM8, SIRT2, PPP1CA, CASP6, CA12, PAM, PIK3CA, PIK3CB

Column: 5676577.f2.xlsx-Compound_No_17-Unnamed_1
Genes (94): JAK3, MAPK3, MAOB, AOC3, FLT1, CYP11B2, EDNRA, CDC25A, PTAFR, PARP1, CA12, MAPK1, FBP1, CES1, PRKCD, KCNA5, CYP3A4, TAAR1, CA4, PRKCE, PPP5C, GRK2, ALDH3A1, TYMS, AR, GSR, JAK1, CYP51A1, HMOX1, BRD3, LIPA, ASAH1, BRD2, ESR2, MALT1, ABCC9, PDE10A, MTNR1B, RPS6KA3, PRKCA, HRH3, CASP1, CA7, PTK2B, CYP11B1, HMGCR, LRRK2, VDR, TRPV4, PKM, CAPN1, JAK2, PRKCG, LIPE, CA5B, MAOA, BRD4, PTPN1, POLB, OXTR, PRSS1, ADORA2B, HRH4, CA6, MIF, PPM1B, AKR1B1, FLT3, TYK2, CDC7, MTNR1A, CA14, OPRK1, PTGS2, FKBP1A, OPRM1, PYGL, DRD4, PPP1CC, CDK2, UGT2B7, HTR4, KIT, NOS1, KIF11, CTRC, F2, HSD11B1, PRKCH, AURKA, CYP19A1, PPP1CA, CA1, KDR

Column: 5676577.f2.xlsx-Compound_No_18-Unnamed_1
Genes (94): TGM2, AVPR1A, OPRD1, BRPF1, CPT1A, IRAK4, SLC27A4, PDE2A, CDC7, CYP11B2, HDAC2, TACR3, BRD3, OPRK1, PTP4A3, PDE7A, MAPK8, PDE9A, GHSR, ASAH1, CACNA1H, DUT, CHRM2, BRD4, RORC, AVPR2, MMP9, HSD11B2, ATR, HDAC8, NR1H2, TGM1, CRHR1, ACHE, SSTR3, NTRK1, FLT3, PDE3A, YES1, MMP3, HDAC4, HSD17B1, PLAT, HDAC1, F13A1, FFAR1, SHH, ITK, TACR1, TNKS, ABL1, CAPN1, HDAC3, RPS6KB1, CREBBP, CDK8, GRIA2, NR1H4, NAMPT, HDAC6, MMP2, SLC10A2, PDE4D, HSD17B2, CDC25A, AKR1B1, PDE4A, PDE4C, NR1H3, CYP11B1, SYK, CHRM1, KIT, DRD1, RORA, CMA1, REN, RPS6KA3, BRD2, PLK4, OPRM1, NR3C1, CPT2, GRK2, AURKB, PDE3B, TRPC6, GPR139, MMP1, TRPC3, PANK3, ABCG2, TNKS2, ELOVL6

Column: 5676577.f2.xlsx-Compound_No_20-Unnamed_1
Genes (96): CACNA1G, CDK4, IGF1R, AXL, HSP90AB1, JAK2, SPHK2, MELK, BRD8, MAPK8, CXCR4, PDGFRB, TRPV3, IRAK4, HIF1A, CSF1R, MAPK14, PTPN11, TAAR1, SLC18A3, MAP3K8, PIK3CD, FLT1, NPY1R, BRD9, PARP1, KIF11, CSNK2A1, PBRM1, MERTK, CSNK2A2, NOS1, DLK1, CRHR1, MAPK9, LAP3, ADRB2, PYGL, CHRM1, ATAD2, CDK6, MAP3K11, BRD4, MAPK10, SYK, MAP3K10, BRD2, MAP3K9, GCK, YES1, FASN, BAZ2B, SPHK1, SCN1A, BAZ2A, CCR3, PDE8B, HRH3, ADORA2A, GSK3B, LYN, PRCP, KCNJ1, PDE10A, SCN5A, NOS2, TYRO3, JAK1, PIM2, MAPK11, CNR2, FYN, BRD3, ADRB3, PIM1, SLC8A1, TAF1, ERBB2, PDE5A, BRD7, MTOR, SORD, CHEK1, BRDT, TGFBR1, CACNA1I, ZAP70, CDK9, MAP3K12, CCR5, EGFR, ADORA1, PIM3, LRRK2, GPR4, HTR4

Column: 5676577.f2.xlsx-Compound_No_21-Unnamed_1; 5676577.f2.xlsx-Compound_No_25-Unnamed_1
Genes (91): POLA1, PLA2G7, CHEK1, AR, MPO, CDK1, PIK3CD, HMGCR, PIK3CB, SORD, EPHX2, SCN5A, ACHE, KDR, PDE10A, CCR5, CRHR1, CYP17A1, AVPR1A, GRM5, PPP2CA, DYRK1A, HSD17B3, TTL, MDM2, PTGS2, GBA1, CTSV, CENPE, PRKDC, JUN, PTPN1, MAP3K14, IKBKB, MAPK8, MAP3K20, PRCP, PGR, ICAM1, TGFBR2, SMYD2, CSF1R, PDE4D, CYP11B2, PFKFB3, POLB, HSD11B1, NR3C2, CTSL, DNTT, MAPK10, APP, ADORA1, ABHD6, GSK3B, MAPK14, ROCK2, PDPK1, CHUK, ITK, PARP1, MIF, RXRA, BACE2, CYP11B1, MAPK9, TGFBR1, SCN9A, GRM2, GRM1, LIPE, TBXA2R, AOC3, CYP19A1, MAPK11, PLA2G2A, PCSK7, PRKCA, ATP2A1, CDC25C, PIK3CG, JAK2, PABPC1, KCNH2, PTGS1, MAP4K4, PYGL, MGLL, CTSS, CSNK1D, PDE2A

Column: 5676577.f2.xlsx-Compound_No_24-Unnamed_1
Genes (98): DUSP3, CA5B, SIRT2, CA1, JUN, JAK2, TGFBR1, MAOB, MAPK10, TDP2, MTNR1A, SELE, MAPK8, ADORA2A, TAAR1, KDM4B, KDM4A, PDE5A, HSD11B1, TYMP, EGFR, CA12, ADORA3, DHODH, PARP1, MPO, CTSL, GSK3B, CA3, NOS2, CES2, CA13, KDM5B, AURKB, TYK2, CSNK1A1, PDE4D, MAPK9, SLC6A2, SCN2A, PARP2, SCN10A, CA7, KDM4C, MAOA, CDC7, GRM4, KDM5C, PREP, BRD4, PDE4A, ROCK1, MALT1, JAK1, FAP, RPS6KA1, PPOX, CYP11B2, AR, NOS1, TGM2, MMP9, ADAMTS5, ICAM1, SYK, MAPK1, VCAM1, TNKS2, HTR2C, SRC, CYP11B1, PRKACA, NAAA, HSP90AA1, MTNR1B, CA6, CA4, CYP19A1, GRM5, CA2, CTSS, PDE3B, P2RX7, CASP1, KAT2B, JAK3, MAPKAPK2, CES1, FLT3, CSNK1G1, CTSK, MAPK14, PDE3A, ACE, PLA2G10, PRF1, SLC6A4, CA14

Column: 5676577.f2.xlsx-Compound_No_28-Unnamed_1
Genes (96): ADRA1B, TTL, ESR2, PYGL, SLC10A2, PIM1, PGR, ICMT, NR3C2, DPP4, PLA2G1B, CYP51A1, ZAP70, DUT, AR, JAK3, ERN1, ROCK1, PDCD4, PPARG, AKR1B1, IRAK4, NEK1, SYK, SCN9A, MAP2K1, HRH1, LIMK1, HSD17B1, ESR1, CDC25A, SIGMAR1, PLA2G7, ADRA2A, LRRK2, HTR2A, MAPK1, DRD3, DRD1, S1PR1, CDC25C, ADRA2C, GPBAR1, ROCK2, KDR, MAP3K5, ADRA2B, AGTR1, PKM, CCR1, PTGS1, PER2, HTR2C, GPR18, GABBR1, SLC6A2, ADORA2A, TYRO3, BACE2, NR1H4, PIM3, ADRA1A, DRD4, STS, CYP19A1, GPR55, EBP, ADORA3, HDAC8, MAPK14, NR1I2, JAK2, JAK1, CYP17A1, STAT5A, ADCY10, PRKCA, MMP3, CDC25B, PTPN1, PLA2G2A, MMP9, CDK1, G6PD, SLC6A9, ACVRL1, MAPK8, RASGRP1, MMP1, SHBG, GRIN2B, RPS6KA5, TAS2R31, ATP12A, THRA, CXCR2

Column: 5676577.f2.xlsx-Compound_No_29-Unnamed_1
Genes (90): DRD3, DRD4, PDE10A, HTR2A, F11, AGTR2, MGAT2, ADORA1, MAOB, CDK9, HTR2C, MMP1, XIAP, CHRM1, JAK1, SYK, MMP2, BCL2, PIK3CA, FLT4, TNKS2, HTR1A, TBK1, LIMK1, AVPR1A, HTR6, SCD, IDH1, PIN1, IKBKE, CCKBR, PDE4D, SIGMAR1, MARK3, MMP9, ALK, IRAK4, EZH2, ABCB1, CYP1A1, PDE2A, F2, CDK2, INSR, MAOA, CTSV, PDE5A, ADRA1A, HSD11B1, CCKAR, CNR2, GABRA5, AURKB, KCNB2, MMP3, PIK3CD, MAPK14, MTNR1A, RIPK1, WNT3, SLC6A4, CNR1, LIMK2, MET, NR3C1, HDAC1, HTR7, JAK2, HPGD, OPRM1, CSF1R, NR1H4, BIRC2, PDE7A, OPRL1, MDM4, PTGER1, OPRK1, HTR2B, SLC16A1, OPRD1, KCNH2, LRRK2, NTRK1, DHODH, DRD2, ADRA1B, BRSK2, MKNK2, PDE4B

Column: 5676577.f2.xlsx-Compound_No_30-Unnamed_1
Genes (95): HSD11B1, PTPN1, SCN9A, PER2, MMP1, VDR, PRCP, CYP11B2, RASGRP1, KCNA5, EPAS1, HSD17B2, PARP1, MAP3K14, CYP11B1, CA1, FGFR1, TYMS, ACHE, STK26, ICMT, CA6, CHEK1, DRD4, ADRA1B, PRKCD, CCR5, CA2, CTRC, LIPA, JAK1, PTGS2, STK3, HSD17B3, CDC25A, MAPK14, TERT, MAPK1, GCGR, POLB, CYP2C9, CDC25B, MET, JAK2, PDE4D, LTA4H, PTGES, PGR, DRD2, MAOB, TYK2, HTR2A, HTR7, ABCC9, SLC6A3, HRH2, PRKCA, PIM1, NR3C2, LRRK2, CDK1, HMOX1, HMGCR, MAPK3, MAPK8, CYP19A1, P2RX7, PYGL, EPHX2, ADORA3, TRPA1, CA4, OPRK1, PRKCE, EGFR, CDC25C, AKR1B1, AR, PDE10A, PIM3, PTPN2, TBXA2R, NOS2, CYP17A1, NR3C1, GSK3B, JAK3, PPARG, IDO1, TRPV3, TAAR1, UGT2B7, ADRA2C, NPY5R, IL6ST

Column: 5676577.f2.xlsx-Compound_No_32-Unnamed_1
Genes (95): CA1, FFAR4, EPHX1, ABHD6, PDE4B, RXRG, TBXA2R, PDE4A, PTGES, NPC1L1, KDM2A, PTPRC, HNF4A, NR1H2, CHRNA7, RARB, ALOX15, ABCB1, PTGFR, PGR, GCGR, CYP19A1, PTGER4, LPAR1, PTPN1, PTGER2, GCG, RXRB, GPBAR1, HSD11B1, MCL1, TERT, ABCC1, RARG, PLA2G4A, HSD11B2, NR1H4, POLB, PPARD, CCKBR, FFAR1, SLC16A1, EPHX2, GRM5, PLG, FABP5, PTGDR2, KDM5C, GSTK1, NR0B2, CA2, CYP26A1, ACE, ENPP2, PPARA, FABP3, VDR, PTGDR, CYP26B1, NR3C2, FABP1, GLRA1, SCD, SERPINA6, RBP4, AKR1B10, AR, PHF8, FAAH, USP1, CDC25A, SLC6A12, HAO1, HMGCR, PPARG, RARA, G6PD, GABBR1, LTA4H, SLC22A6, CES1, HSD17B3, LPAR3, CDC45, METAP1, DGAT1, ALOX12, PEPD, CACNA2D1, RXRA, SHBG, FABP2, UGT2B7, FABP4, MMP2
